Gene lists read by software from the paper's tables and supplementary files (Rummagene). Names were converted to human gene symbols, whatever the organism studied; row order is not kept.

Genes (12): AQP2, AQP12A, AQP8, MIP, AQP3, AQP7, AQP4, AQP5, AQP6, AQP9, AQP11, AQP1
Column: fncel-11-00116.nxml--Gene
Caption: Switzerland. All of the primer sequences used in this experiment are shown in Table **1**  Primer sequences of the aquaporin (AQP) familyAQP0AQP1AQP2AQP3AQP4AQP5AQP6AQP7AQP8AQP9AQP11AQP12β-actin

Paper: PMC5408017
